Paper: PMC12272066
Source: Rummagene, which extracts columns of genes from supplementary tables. Genes are given as human symbols even where the study used another organism, and not in the table's order.

Column: CCADD-21-4-534.nxml-Table_2-Gene
Genes (5): MMP9, MAPK14, CASP3, GAPDH, MMP3
